Paper: PMC4869758
Gene lists read by software from the paper's tables and supplementary files (Rummagene). Names were converted to human gene symbols, whatever the organism studied; row order is not kept.

Column: v1.xml-Table_1-Unnamed_0
Genes (45): CD27, CD40, CD40LG, CD70, EDA, EDA2R, EDAR, FAS, FASLG, IL7R, LTA, LTB, LTBR, NGFR, TNF, TNFRSF10A, TNFRSF10B, TNFRSF10C, TNFRSF10D, TNFRSF11A, TNFRSF11B, TNFRSF13B, TNFRSF14, TNFRSF17, TNFRSF18, TNFRSF19, TNFRSF1A, TNFRSF1B, TNFRSF21, TNFRSF25, TNFRSF4, TNFRSF6B, TNFRSF8, TNFRSF9, TNFSF10, TNFSF11, TNFSF12, TNFSF13, TNFSF13B, TNFSF14, TNFSF15, TNFSF18, TNFSF4, TNFSF8, TNFSF9
